Source: Rummagene, which extracts columns of genes from supplementary tables. Genes are given as human symbols even where the study used another organism, and not in the table's order.

Genes (114): ACE, ACTA2, ACTG2, AGT, AGTR1, ANOS1, BICC1, BMP4, BNC2, CCNQ, CENPF, CEP55, CHD1L, CHD7, CHRM3, CHRNA3, COQ7, CTU2, DACT1, DHCR7, DOCK4, DSTYK, EVX1, EYA1, FGF20, FGF8, FOXF1, FRAS1, FREM1, FREM2, GATA3, GDF6, GDNF, GFRA1, GLI3, GPC3, GREB1L, GREM1, GRIP1, HAAO, HNF1B, HOXA10, HOXA13, HOXD13, HPSE2, HSPA6, ISL1, ITGA8, ITGB4, JAG1, KCTD1, KDM6A, KIF14, KMT2D, KYNU, LHX1, LIFR, LMOD1, LPP, LRIG2, LRP10, LRP4, MKKS, MYH11, MYLK, MYOCD, NAALADL2, NADSYN1, NCAPG2, NIPBL, NOTCH2, NPHP1, NPHP3, NPHP4, NPNT, PAX2, PAX8, PBX1, PLVAP, RBM8A, REN, RET, ROBO1, ROBO2, ROR2, SALL1, SALL4, SIX1, SIX2, SIX5, SKAP2, SLIT2, SLIT3, SOX17, STRA6, TBC1D1, TBX18, TBX6, TFAP2A, TMEM260, TNXB, TP63, TRAP1, TSHZ3, UMOD, UPK3A, WBP11, WNT4, WNT9B, WT1, ZEB2, ZIC3, ZMYM2, ZNG1A
Column: mmc1.xlsx-S1a_Gene_panels_-_current-NEF03v23_1

Genes (14): ADAMTS13, C3, CD46, CFB, CFH, CFHR1, CFHR2, CFHR3, CFHR4, CFI, DGKE, MMACHC, PRDX1, THBD
Column: mmc1.xlsx-S1a_Gene_panels_-_current-NEF07v21_1

Genes (14): ALDOB, ATP7B, CTNS, G6PC1, GALT, HPRT1, MOCOS, PYGM, REN, SARS2, SLC22A12, SLC2A9, SLC37A4, UMOD
Column: mmc1.xlsx-S1a_Gene_panels_-_current-NEF08v21_1

Genes (36): ATP1A1, BSND, CACNA1S, CASR, CLCN5, CLCNKA, CLCNKB, CLDN10, CLDN16, CLDN19, CNNM2, DGAT1, EGF, EPCAM, FXYD2, GUCY2C, HNF1B, KCNJ1, KCNJ10, MAGED2, MYO5B, NEUROG3, PCBD1, RRAGD, SARS2, SCN4A, SCNN1A, SCNN1B, SCNN1G, SLC12A1, SLC12A3, SLC26A3, SLC41A1, SLC9A3, SPINT2, TRPM6
Column: mmc1.xlsx-S1a_Gene_panels_-_current-NEF09v21_2

Genes (64): ADCY10, AGK, AGXT, ALDOB, AP2S1, APRT, ATP6V0A4, ATP6V1B1, ATP7B, BSND, CA2, CASR, CLCN5, CLCNKB, CLDN10, CLDN16, CLDN19, CTNS, CYP24A1, DMP1, ENPP1, FAM20A, FGF23, FOXI1, G6PC1, GALT, GNA11, GRHPR, HNF4A, HOGA1, HPRT1, KCNJ1, KL, MAGED2, MOCOS, NHERF1, OCRL, PHEX, PTH1R, SCNN1A, SCNN1B, SCNN1G, SLC12A1, SLC22A12, SLC26A1, SLC2A9, SLC34A1, SLC34A3, SLC36A2, SLC37A4, SLC3A1, SLC4A1, SLC6A19, SLC6A20, SLC7A9, STRADA, TRPM6, VDR, VIPAS39, VPS33B, WDR72, WNK4, XDH, ZNF365
Column: mmc1.xlsx-S1a_Gene_panels_-_current-NEF10v21_1

Genes (106): ACTN4, ALG1, ALMS1, AMN, ANKFY1, ANLN, APOA1, APOE, APOL1, ARHGAP24, ARHGDIA, AVIL, B2M, CD151, CD2AP, CDK20, CFH, CLCN5, COL4A3, COL4A4, COL4A5, COQ2, COQ4, COQ6, COQ7, COQ8A, COQ8B, COQ9, CRB2, CUBN, DAAM2, DGKE, DLC1, E2F3, EMP2, ERCC6, ERCC8, FAT1, FGA, FN1, FOXC2, GAPVD1, GLA, GON7, GPC5, GSN, HNF1B, IL1RAP, INF2, ITGA3, ITGB4, ITSN1, ITSN2, KANK1, KANK2, KANK4, KIRREL1, LAGE3, LAMA5, LAMB2, LCAT, LMNA, LMX1B, LYZ, MAFB, MAGI2, MTR, MYH9, MYO1E, NOS1AP, NPHP4, NPHS1, NPHS2, NUP107, NUP133, NUP160, NUP205, NUP85, NUP93, OCRL, OSGEP, PAX2, PDSS1, PDSS2, PLCE1, PMM2, PODXL, PTPRO, SCARB2, SEC61A1, SGPL1, SLC7A7, SMARCAL1, SYNPO, TBC1D8B, TNS2, TP53RK, TPRKB, TRIM8, TRPC6, TTC21B, WDR73, WT1, XPO5, YRDC, ZMPSTE24
Column: mmc1.xlsx-S1a_Gene_panels_-_current-NEF11v21_1

Genes (21): BMPR2, CACNA1D, CACNA1H, CLCN2, CUL3, CYP11B1, CYP11B2, CYP17A1, HSD11B2, KCNJ5, KLHL3, MTX2, NR3C1, NR3C2, SARS2, SCNN1A, SCNN1B, SCNN1G, STX16, WNK1, WNK4
Column: mmc1.xlsx-S1a_Gene_panels_-_current-NEF15v21_1

Genes (33): ALDOB, AMN, ARSA, ATP7B, BCS1L, CLCN5, COQ7, COQ9, COX10, CTNS, CUBN, EHHADH, FAH, FAHD2A, G6PC1, GALT, GATM, GLA, HNF4A, LRP2, OCRL, PSAP, RMND1, SLC16A12, SLC19A2, SLC2A2, SLC34A1, SLC37A4, SLC5A2, SLC6A19, SLC6A20, VIPAS39, VPS33B
Column: mmc1.xlsx-S1a_Gene_panels_-_current-NEF16v21_1

Genes (161): ADAMTS9, AGXT, AHI1, ALG5, ALG6, ALG8, ALG9, ALMS1, ANKS3, ANKS6, ARL13B, ARL3, ARL6, ARMC9, ATXN10, B9D1, B9D2, BBIP1, BBS1, BBS10, BBS12, BBS2, BBS4, BBS5, BBS7, BBS9, BICC1, C2CD3, CBY1, CC2D2A, CCDC28B, CDC73, CDKN1C, CENPF, CEP104, CEP120, CEP164, CEP290, CEP41, CEP55, CEP83, CFAP418, CILK1, CLDN10, COL4A1, COL4A3, COL4A4, COL4A5, CPLANE1, CPT2, CRB2, CSPP1, DCDC2, DDX59, DHCR7, DICER1, DNAJB11, DYNC2H1, DYNC2I1, DYNC2I2, DYNC2LI1, DYNLT2B, DZIP1L, EVC, EVC2, EXOC8, FAM149B1, FAN1, GANAB, GLIS2, GLIS3, GPC3, HNF1B, HYLS1, IFT122, IFT140, IFT172, IFT27, IFT43, IFT52, IFT54, IFT57, IFT74, IFT80, IFT81, INPP5E, INTU, INVS, IQCB1, JAG1, KATNIP, KIAA0586, KIAA0753, KIF14, KIF3B, KIF7, LRP5, LZTFL1, MAP7D3, MAPKBP1, MKKS, MKS1, MUC1, NCAPG2, NEK1, NEK8, NOTCH2, NPHP1, NPHP3, NPHP4, ODAD1, OFD1, PBX1, PCM1, PDE6D, PIBF1, PKD1, PKD2, PKHD1, PMM2, POC1B, PRKCSH, REN, RERE, RMND1, RPGRIP1, RPGRIP1L, SCLT1, SDCCAG8, SEC61A1, SEC61B, SEC63, SLC38A12, SLC41A1, SLC4A1, TBX18, TCTN1, TCTN2, TCTN3, TMEM107, TMEM138, TMEM216, TMEM231, TMEM237, TMEM67, TMEM72, TOGARAM1, TRIM32, TSC1, TSC2, TTC21B, TTC8, TXNDC15, UMOD, VHL, WDPCP, WDR19, WDR35, XPNPEP3, ZIC3, ZNF423
Column: mmc1.xlsx-S1a_Gene_panels_-_current-NEF17v23_1

Genes (24): ALPL, CLCN5, CYP27B1, CYP2R1, CYP3A4, DMP1, ENPP1, FAH, FAM20C, FGF23, FGFR1, GALNT3, GATM, GNAS, HRAS, KL, KRAS, NHERF1, NRAS, OCRL, PHEX, SLC34A1, SLC34A3, VDR
Column: mmc1.xlsx-S1a_Gene_panels_-_current-NEF18v21_1

Genes (22): ATP6V0A4, ATP6V1B1, BSND, CA2, CLCNKB, COQ9, EHHADH, FBXL4, FN1, FOXI1, G6PC1, GATM, KCNJ1, SLC12A1, SLC12A3, SLC37A4, SLC4A1, SLC4A4, UQCC2, VIPAS39, VPS33B, WDR72
Column: mmc1.xlsx-S1a_Gene_panels_-_current-NEF19v21_1

Genes (22): ACTN4, C3, CD2AP, CFH, CFHR5, COL4A1, COL4A3, COL4A4, COL4A5, FAT1, FN1, INF2, ITGB4, LAMA5, LMX1B, MYH9, MYO1E, NPHS1, NPHS2, SLC7A7, TRPC6, WT1
Column: mmc1.xlsx-S1a_Gene_panels_-_current-NEF23v21_1

Genes (254): ACE, ACTG2, ACTN4, ADAMTS9, AGT, AGTR1, AGXT, AHI1, ALG1, ALMS1, AMN, ANKS6, ANLN, APOA1, APOE, APOL1, APRT, ARHGAP24, ARHGDIA, ARL13B, ARL6, ARMC9, ATXN10, AVIL, B2M, B9D1, B9D2, BBIP1, BBS1, BBS10, BBS12, BBS2, BBS4, BBS5, BBS7, BBS9, BCS1L, BICC1, BMPR2, C3, CACNA1D, CACNA1H, CC2D2A, CD151, CD2AP, CD46, CDK20, CEP104, CEP164, CEP290, CEP41, CEP83, CFB, CFH, CFHR1, CFHR2, CFHR3, CFHR4, CFHR5, CFI, CHD7, CLCN2, CLCN5, COL4A3, COL4A4, COL4A5, COQ2, COQ6, COQ8B, CPLANE1, CRB2, CSPP1, CTNS, CUBN, CUL3, CYP11B1, CYP11B2, CYP17A1, DAAM2, DACT1, DCDC2, DGKE, DLC1, DNAJB11, DSTYK, DYNC2I1, E2F3, EMP2, EYA1, FAM149B1, FAN1, FAT1, FGA, FN1, FOXC2, FRAS1, FREM1, FREM2, GANAB, GAPVD1, GATA3, GATM, GLA, GLIS2, GRHPR, GRIP1, GSN, HNF1B, HOGA1, HPSE2, HSD11B2, HYLS1, IFT27, IFT54, IFT74, IFT81, IL1RAP, INF2, INPP5E, INVS, IQCB1, ITGA3, ITGA8, ITGB4, ITSN1, ITSN2, JAG1, KANK1, KANK2, KANK4, KATNIP, KCNJ5, KIAA0586, KIF3B, KIRREL1, KLHL3, LAMB2, LMNA, LMX1B, LRIG2, LYZ, LZTFL1, MAFB, MAGI2, MAP7D3, MAPKBP1, MKKS, MKS1, MMACHC, MOCOS, MTR, MTRR, MTX2, MUC1, MYH11, MYH9, MYO1E, NEK8, NOS1AP, NOTCH2, NPHP1, NPHP3, NPHP4, NPHS1, NPHS2, NR3C1, NR3C2, NUP107, NUP133, NUP160, NUP205, NUP85, NUP93, OCRL, OFD1, OSGEP, PAX2, PBX1, PCM1, PDSS1, PDSS2, PIBF1, PKD1, PKD2, PKHD1, PLCE1, PMM2, POC1B, PODXL, PTPRO, REN, RMND1, ROBO2, RPGRIP1L, RRM2B, SALL1, SARS2, SCARB2, SCNN1A, SCNN1B, SCNN1G, SDCCAG8, SEC61A1, SGPL1, SIX1, SIX5, SLC22A12, SLC2A9, SLC3A1, SLC41A1, SLC4A1, SLC7A7, SLC7A9, SMARCAL1, SOX17, STX16, TBC1D8B, TBX18, TCTN1, TCTN2, TCTN3, TMEM107, TMEM138, TMEM216, TMEM231, TMEM237, TMEM67, TMEM72, TNS2, TNXB, TOGARAM1, TP53RK, TPRKB, TRAP1, TRIM32, TRIM8, TRPC6, TTC21B, TTC8, UMOD, VIPAS39, VPS33B, WDPCP, WDR19, WDR35, WDR73, WNK1, WNK4, WT1, XDH, XPNPEP3, YRDC, ZMPSTE24, ZNF423
Column: mmc1.xlsx-S1a_Gene_panels_-_current-NEF24v21_1

Genes (29): ALG5, ALG6, ALG8, ALG9, CDC73, COL4A1, DNAJB11, GANAB, HNF1B, IFT140, JAG1, LRP5, MUC1, NOTCH2, NPHP1, OFD1, PKD1, PKD2, PKHD1, PRKCSH, REN, SEC61A1, SEC61B, SEC63, SLC38A12, TSC1, TSC2, UMOD, VHL
Column: mmc1.xlsx-S1a_Gene_panels_-_current-NEF26v21_2

Genes (492): ACE, ACTA2, ACTG2, ACTN4, ADAMTS13, ADAMTS9, ADCY10, AGK, AGT, AGTR1, AGXT, AHI1, ALDOB, ALG1, ALG5, ALG6, ALG8, ALG9, ALMS1, ALPL, AMN, ANKFY1, ANKS3, ANKS6, ANLN, ANOS1, AP2S1, APOA1, APOE, APOL1, APRT, AQP2, ARHGAP24, ARHGDIA, ARL13B, ARL3, ARL6, ARMC9, ARSA, ATP1A1, ATP6V0A4, ATP6V1B1, ATP7B, ATXN10, AVIL, AVP, AVPR2, B2M, B9D1, B9D2, BBIP1, BBS1, BBS10, BBS12, BBS2, BBS4, BBS5, BBS7, BBS9, BCS1L, BICC1, BMP4, BMPR2, BNC2, BSND, C2CD3, C3, CA2, CACNA1D, CACNA1H, CACNA1S, CASR, CBY1, CC2D2A, CCDC28B, CCNQ, CD151, CD2AP, CD46, CDC73, CDK20, CDKN1C, CENPF, CEP104, CEP120, CEP164, CEP290, CEP41, CEP55, CEP83, CFB, CFH, CFHR1, CFHR2, CFHR3, CFHR4, CFHR5, CFI, CHD1L, CHD7, CHRM3, CHRNA3, CILK1, CLCN2, CLCN5, CLCNKA, CLCNKB, CLDN10, CLDN16, CLDN19, CNNM2, COL4A1, COL4A3, COL4A4, COL4A5, COQ2, COQ4, COQ6, COQ7, COQ8A, COQ8B, COQ9, COX10, CPLANE1, CPT2, CRB2, CSPP1, CTNS, CUBN, CUL3, CYP11B1, CYP11B2, CYP17A1, CYP24A1, CYP27B1, CYP2R1, CYP3A4, DAAM2, DACT1, DCDC2, DDX59, DGAT1, DGKE, DHCR7, DICER1, DLC1, DMP1, DNAJB11, DOCK4, DST, DSTYK, DYNC2H1, DYNC2I1, DYNC2I2, DYNC2LI1, DYNLT2B, DZIP1L, E2F3, EGF, EHHADH, ELP1, EMP2, ENPP1, EPCAM, ERCC6, ERCC8, EVC, EVC2, EVX1, EXOC8, EYA1, FAH, FAHD2A, FAM149B1, FAM20A, FAM20C, FAN1, FAT1, FBXL4, FGA, FGF20, FGF23, FGF8, FGFR1, FH, FLCN, FN1, FOXC2, FOXF1, FOXI1, FRAS1, FREM1, FREM2, FXYD2, G6PC1, GALNT3, GALT, GANAB, GAPVD1, GATA3, GATM, GDNF, GFRA1, GLA, GLI3, GLIS2, GLIS3, GNA11, GNAS, GON7, GPC3, GPC5, GREB1L, GREM1, GRHPR, GRIP1, GSN, GUCY2C, HAAO, HNF1B, HNF4A, HOGA1, HOXA10, HOXA13, HOXD13, HPRT1, HPSE2, HRAS, HSD11B2, HSPA6, HYLS1, IFT122, IFT140, IFT172, IFT27, IFT43, IFT52, IFT54, IFT57, IFT74, IFT80, IFT81, IL1RAP, INF2, INPP5E, INTU, INVS, IQCB1, ISL1, ITGA3, ITGA8, ITGB4, ITSN1, ITSN2, JAG1, KANK1, KANK2, KANK4, KATNIP, KCNJ1, KCNJ10, KCNJ5, KCTD1, KCTD3, KIAA0586, KIAA0753, KIF14, KIF3B, KIF7, KIRREL1, KL, KLHL3, KRAS, KYNU, LAGE3, LAMA5, LAMB2, LCAT, LHX1, LMNA, LMOD1, LMX1B, LPP, LRIG2, LRP10, LRP2, LRP4, LRP5, LYZ, LZTFL1, MAFB, MAGED2, MAGI2, MAP7D3, MAPKBP1, MET, MKKS, MKS1, MMACHC, MOCOS, MTR, MTRR, MTX2, MUC1, MYH11, MYH9, MYLK, MYO1E, MYO5B, NAALADL2, NCAPG2, NEK1, NEK8, NEU1, NEUROG3, NGF, NHERF1, NOS1AP, NOTCH2, NPHP1, NPHP3, NPHP4, NPHS1, NPHS2, NPNT, NR3C1, NR3C2, NRAS, NUP107, NUP133, NUP160, NUP205, NUP85, NUP93, OCRL, ODAD1, OFD1, OSGEP, PAX2, PAX8, PBX1, PCBD1, PCM1, PDE6D, PDSS1, PDSS2, PHEX, PIBF1, PKD1, PKD2, PKHD1, PLCE1, PMM2, POC1B, PODXL, PRDM12, PRDX1, PRKCSH, PSAP, PTEN, PTH1R, PTPRO, PYGM, RBM8A, REN, RERE, RET, RETREG1, RICTOR, RMND1, ROBO1, ROBO2, RPGRIP1, RPGRIP1L, RRAGD, RRM2B, SALL1, SALL4, SARS2, SCARB2, SCLT1, SCN11A, SCN4A, SCNN1A, SCNN1B, SCNN1G, SDCCAG8, SDHB, SEC61A1, SEC61B, SEC63, SGPL1, SIX1, SIX2, SIX5, SKAP2, SLC12A1, SLC12A3, SLC16A12, SLC19A2, SLC22A12, SLC26A1, SLC26A3, SLC2A2, SLC2A9, SLC34A1, SLC34A3, SLC36A2, SLC37A4, SLC38A12, SLC3A1, SLC41A1, SLC4A1, SLC4A4, SLC5A2, SLC6A19, SLC6A20, SLC7A7, SLC7A9, SLC9A3, SLIT2, SLIT3, SMARCAL1, SOX17, SPINT2, SPTLC1, SPTLC2, STRA6, STRADA, STX16, SYNPO, TBC1D1, TBC1D8B, TBX18, TBX6, TCTN1, TCTN2, TCTN3, THBD, TMEM107, TMEM138, TMEM216, TMEM231, TMEM237, TMEM260, TMEM67, TMEM72, TNS2, TNXB, TOGARAM1, TP53RK, TP63, TPRKB, TRAP1, TRIM32, TRIM8, TRPC6, TRPM6, TRPM7, TSC1, TSC2, TSHZ3, TTC21B, TTC8, TXNDC15, UMOD, UPK3A, UQCC2, VDR, VHL, VIPAS39, VPS33B, WDPCP, WDR19, WDR35, WDR72, WDR73, WNK1, WNK4, WNT4, WNT9B, WT1, XDH, XPNPEP3, XPO5, YRDC, ZEB2, ZIC3, ZMPSTE24, ZNF365, ZNF423, ZNG1A
Column: mmc1.xlsx-S1a_Gene_panels_-_current-NEF00v21_1

Genes (14): ARL6, BBS1, BBS10, BBS12, BBS2, BBS4, BBS5, BBS7, BBS9, CEP290, MKKS, MKS1, TRIM32, TTC8
Column: mmc1.xlsx-S1b_Gene_panels_-_archive-NEF02v16_1

Genes (18): ARL6, BBS1, BBS10, BBS12, BBS2, BBS4, BBS5, BBS7, BBS9, CEP290, LZTFL1, MKKS, MKS1, SDCCAG8, TMEM67, TRIM32, TTC8, WDPCP
Column: mmc1.xlsx-S1b_Gene_panels_-_archive-NEF02v16_2

Genes (99): ACE, ACTA2, ACTG2, AGT, AGTR1, ANOS1, BICC1, BMP4, BNC2, CCNQ, CENPF, CEP55, CHD1L, CHD7, CHRM3, CHRNA3, COQ7, DACT1, DHCR7, DOCK4, DSTYK, EVX1, EYA1, FGF20, FGF8, FOXF1, FRAS1, FREM1, FREM2, GATA3, GDNF, GFRA1, GLI3, GREB1L, GREM1, GRIP1, HAAO, HNF1B, HOXA10, HOXA13, HOXD13, HPSE2, HSPA6, ISL1, ITGA8, ITGB4, JAG1, KCTD1, KIF14, KYNU, LHX1, LMOD1, LPP, LRIG2, LRP10, LRP4, MKKS, MYH11, MYLK, NAALADL2, NCAPG2, NOTCH2, NPHP1, NPHP3, NPHP4, NPNT, PAX2, PAX8, PBX1, RBM8A, REN, RET, ROBO1, ROBO2, SALL1, SALL4, SIX1, SIX2, SIX5, SKAP2, SLIT2, SLIT3, SOX17, STRA6, TBC1D1, TBX18, TBX6, TNXB, TP63, TRAP1, TSHZ3, UMOD, UPK3A, WNT4, WNT9B, WT1, ZEB2, ZIC3, ZNG1A
Column: mmc1.xlsx-S1b_Gene_panels_-_archive-NEF03v21_1

Genes (63): ACE, ACTG2, AGT, AGTR1, ANO1, ANOS1, BICC1, BMP4, CCNQ, CHD1L, CHD7, CHRM3, DSTYK, EYA1, FGF20, FGF8, FOXF1, FRAS1, FREM1, FREM2, GATA3, GDNF, GLI3, GREB1L, GRIP1, HAAO, HNF1B, HOXD13, HPSE2, ITGA8, JAG1, KIF14, KYNU, LMOD1, LPP, LRIG2, LRP4, MKKS, MYH11, NOTCH2, NPHP1, NPHP3, NPHP4, PAX2, PAX8, REN, RET, ROBO2, SALL1, SALL4, SIX1, SIX2, SIX5, SLIT2, SOX17, STRA6, TBC1D1, TRAP1, UMOD, WNT4, WT1, ZEB2, ZIC3
Column: mmc1.xlsx-S1b_Gene_panels_-_archive-NEF03v18_1

Genes (40): ANOS1, BICC1, BMP4, CDKN1C, CHD7, CHRM3, CPT2, EVC, EVC2, EYA1, FGFR1, FGFR2, GDF11, GDNF, GFRA1, GLI3, GPC3, GREM1, HNF1B, HPSE2, IQCB1, JAG1, MKKS, NOTCH2, NPHP1, NPHP3, NPHP4, OFD1, PAX2, PAX8, RET, ROBO2, SALL1, SIX1, SOX17, SOX9, UMOD, UPK3A, WNT4, WT1
Column: mmc1.xlsx-S1b_Gene_panels_-_archive-NEF03v16_1

Genes (43): ACE, AGT, AGTR1, ANOS1, BICC1, BMP4, CCNQ, CHD1L, CHD7, CHRM3, DSTYK, EYA1, FRAS1, FREM1, FREM2, GATA3, GDNF, GRIP1, HNF1B, HPSE2, ITGA8, JAG1, LRIG2, MKKS, NOTCH2, NPHP1, NPHP3, NPHP4, PAX2, PAX8, REN, RET, ROBO2, SALL1, SALL4, SIX1, SIX2, SIX5, SOX17, UMOD, UPK3A, WNT4, WT1
Column: mmc1.xlsx-S1b_Gene_panels_-_archive-NEF03v16_2

Genes (8): ACTN4, CD2AP, GLA, INF2, NPHS1, NPHS2, TRPC6, WT1
Column: mmc1.xlsx-S1b_Gene_panels_-_archive-NEF05v16_1

Genes (20): ACTN4, APOL1, ARHGAP24, CD2AP, CFH, CLCN5, COL4A3, COL4A4, COL4A5, GLA, INF2, LMX1B, MYH9, MYO1E, NPHS1, NPHS2, PAX2, TRPC6, TTC21B, WT1
Column: mmc1.xlsx-S1b_Gene_panels_-_archive-NEF05v16_2

Genes (12): ADAMTS13, C3, CD46, CFB, CFH, CFHR1, CFHR2, CFHR3, CFHR4, CFI, DGKE, THBD
Column: mmc1.xlsx-S1b_Gene_panels_-_archive-NEF07v18_1

Genes (11): ADAMTS13, C3, CD46, CFB, CFH, CFHR1, CFHR3, CFHR4, CFI, DGKE, THBD
Column: mmc1.xlsx-S1b_Gene_panels_-_archive-NEF07v16_2

Genes (10): ADAMTS13, C3, CD46, CFB, CFH, CFHR1, CFHR3, CFHR4, CFI, THBD
Column: mmc1.xlsx-S1b_Gene_panels_-_archive-NEF07v16_1

Genes (14): ALDOB, ALMS1, ATP7B, CTNS, G6PC1, GALT, HPRT1, PYGM, REN, SARS2, SLC22A12, SLC2A9, SLC37A4, UMOD
Column: mmc1.xlsx-S1b_Gene_panels_-_archive-NEF08v16_2

Genes (5): ALMS1, G6PC1, HPRT1, PYGM, UMOD
Column: mmc1.xlsx-S1b_Gene_panels_-_archive-NEF08v16_1

Genes (29): BSND, CACNA1S, CASR, CLCN5, CLCNKA, CLCNKB, CLDN16, CLDN19, CNNM2, DGAT1, EGF, EPCAM, FXYD2, GUCY2C, HNF1B, KCNJ1, KCNJ10, MAGED2, MYO5B, NEUROG3, PCBD1, SCN4A, SLC12A1, SLC12A3, SLC26A3, SLC41A1, SLC9A3, SPINT2, TRPM6
Column: mmc1.xlsx-S1b_Gene_panels_-_archive-NEF09v18_1

Genes (13): BSND, CASR, CLCNKA, CLCNKB, CLDN16, CLDN19, EGF, FXYD2, KCNJ1, KCNJ10, SLC12A1, SLC12A3, TRPM6
Column: mmc1.xlsx-S1b_Gene_panels_-_archive-NEF09v16_1

Genes (18): BSND, CACNA1S, CASR, CLCN5, CLCNKA, CLCNKB, CLDN16, CLDN19, CNNM2, EGF, FXYD2, HNF1B, KCNJ1, KCNJ10, SLC12A1, SLC12A3, SLC41A1, TRPM6
Column: mmc1.xlsx-S1b_Gene_panels_-_archive-NEF09v16_2

Genes (53): AGXT, ALDOB, AP2S1, APRT, ATP6V0A4, ATP6V1B1, ATP7B, BSND, CA2, CASR, CLCN5, CLCNKB, CLDN16, CLDN19, CTNS, CYP24A1, DMP1, ENPP1, FAM20A, FGF23, G6PC1, GALT, GNA11, GRHPR, HNF4A, HOGA1, HPRT1, KCNJ1, KL, MAGED2, NHERF1, OCRL, PHEX, PTH1R, SCNN1B, SCNN1G, SLC12A1, SLC22A12, SLC2A9, SLC34A1, SLC34A3, SLC36A2, SLC37A4, SLC3A1, SLC4A1, SLC6A19, SLC6A20, SLC7A9, TRPM6, VDR, VIPAS39, VPS33B, XDH
Column: mmc1.xlsx-S1b_Gene_panels_-_archive-NEF10v18_1

Genes (18): ATP6V0A4, ATP6V1B1, ATP7B, BSND, CASR, CLCN5, CLCNKB, CLDN16, CLDN19, G6PC1, KCNJ1, OCRL, PHEX, SCNN1B, SCNN1G, SLC12A1, SLC37A4, SLC4A1
Column: mmc1.xlsx-S1b_Gene_panels_-_archive-NEF10v16_1

Genes (38): AGXT, APRT, ATP6V0A4, ATP6V1B1, ATP7B, BSND, CA2, CASR, CLCN5, CLCNKB, CLDN16, CLDN19, CTNS, CYP24A1, DMP1, FAM20A, FGF23, G6PC1, GALT, GRHPR, HOGA1, HPRT1, KCNJ1, NHERF1, OCRL, PHEX, SCNN1B, SCNN1G, SLC12A1, SLC22A12, SLC2A9, SLC34A1, SLC34A3, SLC37A4, SLC3A1, SLC4A1, SLC7A9, XDH
Column: mmc1.xlsx-S1b_Gene_panels_-_archive-NEF10v16_2

Genes (72): ACTN4, ALG1, ANLN, APOL1, ARHGAP24, ARHGDIA, CD151, CD2AP, CFH, CLCN5, COL4A3, COL4A4, COL4A5, COQ2, COQ4, COQ6, COQ7, COQ8A, COQ8B, COQ9, CRB2, CUBN, DGKE, EMP2, FAT1, FN1, FOXC2, GLA, GPC5, GSN, INF2, ITGA3, ITGB4, KANK1, KANK2, KANK4, LAGE3, LAMB2, LCAT, LMNA, LMX1B, LYZ, MAFB, MAGI2, MYH9, MYO1E, NPHS1, NPHS2, NUP107, NUP205, NUP93, OSGEP, PAX2, PDSS1, PDSS2, PLCE1, PMM2, PODXL, PTPRO, SCARB2, SEC61A1, SLC7A7, SMARCAL1, TP53RK, TPRKB, TRPC6, TTC21B, WDR73, WT1, XPO5, YRDC, ZMPSTE24
Column: mmc1.xlsx-S1b_Gene_panels_-_archive-NEF11v18_1

Paper: PMC11403095 (part 1 of 2)
